Gene lists read by software from the paper's tables and supplementary files (Rummagene). Names were converted to human gene symbols, whatever the organism studied; row order is not kept.

Genes (11): CD19 CD33 CD86 CEACAM8 ENPP3 GYPA IL3RA IL7R ITGA2B NCAM1 PTPRC
Column: jitc-2019-000473.nxml--Heterogeneity_function
Caption: 15 min at RT to block Fc receptors. The surface antibody cocktail listed in **table 1**  Cytometry by time-of-flight antibody panelSpecificityCD64CD49dCD117CD10CD101CD16CD34CD38CD15LuCD11a (LFA-1)CD62LCD48CD45RA

Genes (9): CD101 CD34 CD38 CD48 FCGR1A FUT4 KIT MME SELL
Column: jitc-2019-000473.nxml--Unnamed_5

Paper: PMC7482580
